Source: Rummagene, which extracts columns of genes from supplementary tables. Genes are given as human symbols even where the study used another organism, and not in the table's order.

Genes (5): NRTN, GDNF, DDC, GBA1, GAD1
Column: ijms-22-06389.nxml--Gene
Caption: choice most frequently used in both pre-clinical and clinical studies (see Table 1 and **Table 2**)  Clinical trials for PD (http://www.genetherapynet.com/clinical-trials.html, last access 14/06/2021). AADC: human aromatic L-amino acid decarboxylase; NRTN: Neurturin; STN: Subtalamic Nucleus; IP: Intraparenchymal; IC: Intracisternal; CM: Cisterna MagnaAADCGDNFGADNRTNGBA1

Paper: PMC8232322
